Source: Rummagene, which extracts columns of genes from supplementary tables. Genes are given as human symbols even where the study used another organism, and not in the table's order.

Genes (1881): CASK CPB2 NAXE SEC24A PLA2G7 BCS1L MYO5A THBS3 IL6ST APMAP CYP51A1 PRKAA1 PTGR1 MPHOSPH8 ACAA2 ATP2A1 PSMA7 KRT17 TOM1 ADAMTS13 HDAC2 ASS1 SCRIB GPX3 CSTF1 HSDL2 GNAI1 ZW10 RBP4 DFFA EPB41L2 THBS2 LAMA5 PPP1R1B HNRNPH2 PTPA LTF RPIA LRRC47 AQR ALDH3A1 VCAN GOLM1 TUBB8 EPB42 H2AC6 PAK2 AGMAT KIT CP G6PD MMP2 CSTA USP15 USP5 BTAF1 PSMA3 DDX3X TUFM GALK2 VCAM1 SERPINA3 SCG3 CHID1 TFRC AGR2 RAC2 EXOC3 RASA4B SF3B3 PGM1 HARS2 HACL2 VTN DPP7 CEACAM8 ATP1A3 MSN PTPN1 PVR DOCK1 ILF3 CADM4 YWHAH GNAT2 ITGB1 PSMA6 TJP1 CBR1 PGPEP1 CSTF2 STOML2 LAMTOR2 S100A8 IMMT UCHL1 CKAP4 TARDBP RBBP5 RAB5A STT3B TOLLIP SERPINF1 TGM2 MINPP1 PLCG2 CFI LYZ GSTM2 SMYD5 UBC LONP1 CNN2 CPS1 CAND1 SACK1H ATG4B PRDX1 LIG1 LEPR NPLOC4 PGLYRP2 ENPP7 TBC1D17 GLUD1 TIMM44 CRTAC1 NAA15 NDUFS1 ADSL UFL1 GSTA2 GNAO1 NRP1 CUL4A PSMD3 CAPRIN1 CNDP2 CD5L ARHGDIA RAB3GAP2 AMY1A NDUFA2 YWHAB MCTS1 RANBP9 HPRT1 SKP1 BIN3 STXBP3 ACTB ANK1 D2HGDH MAT2B POLR2L MMRN1 GON7 STIP1 C1RL PTPRD XRCC5 LRRFIP1 PRCP SLC4A2 PRSS2 PNP MDH1 ANKRD17 PSMC5 GAA EEF1A1 SUPT16H KRT18 GNPDA1 TUBB ILF2 CRYL1 RPRD1A FBLN5 DDR1 CSTF3 NOMO2 S100A11 ARFGEF3 MXRA5 MYH10 PHPT1 GNA13 ACY1 PCBP2 GALK1 SPAG9 PSMC1 COL1A1 MARK2 TARS1 PFKL CARD9 RPA1 RARS1 P4HB HSP90B1 FN3KRP RNPS1 CALU LRPPRC AKAP9 ASCC3 R3HDM2 NES BICDL2 TALDO1 GALNT7 CRNKL1 SEC24C RPN2 CTSG FLAD1 DARS1 HNRNPR ITPR1 KRT71 RAB6A EPX OGDH MTAP C9 FLOT1 VPS4A GTF2I SERPINI2 RSU1 HDLBP EXOG RPS23 ATL3 GPNMB KRT8 SULT1A4 SNRPN FYN PIEZO1 CSF1R GUSB PPA1 SERPINE1 LRP1 TRIP6 ARG1 MYL6 C1QC NMT1 CCT2 RTCB H2AC14 DCTN1 POTEJ OLA1 HNRNPUL1 STRIP1 PCOLCE LGALSL TWF2 SEH1L PPP1CB RPLP0 TPD52L2 OAF NUMA1 VASN MRPS25 MSH2 IQGAP2 LBP DHRS7B DCN SERPINA5 TRIP10 WDR7 MGAT1 SYTL2 GSTP1 SULT1A1 MCM6 AMBP ACO2 BCHE UQCRC2 PLOD3 EXOC1 FAH AZGP1 HDHD2 NONO CSTF2T GBF1 CCT8 DYSF HNRNPCL4 TKT IGFBP6 MRC1 CTSB TOP1 H2BC15 F7 ALDH6A1 ACTR2 RRM1 ATG9A C1S LAMA2 ALDH4A1 NUDCD3 PRMT1 MDH2 TAGLN SELENOI ENDOD1 FXR2 MYL9 HBE1 B4GAT1 ATRN PTPRF KRT83 TUBB2A ACO1 SHMT2 DPP4 MACF1 F13B PSMD2 PPL OSBP MVP RCN1 RPS27A PSMB10 CFHR3 MYH7B IPO7 TBC1D10C HNRNPD ACTBL2 MYOF H2BC9 SGCE CEP170 KRT13 B2M GP5 DCD CDH5 AGO1 EIF3A AKR1C2 ADAR GSPT1 APOE HLA-G DHX9 SLC25A13 PCYT2 SMARCA2 MYH14 APEX1 MIA3 PTPRG UGGT2 ACTN4 ABCC2 ACAT1 KRT27 CLEC3B C4BPB NUP160 TPI1 SUPT5H TMSB4X CCT6A VNN1 OGFOD3 EIF4G3 YWHAE ERP44 FAM135A DPYSL3 ADD3 KRT10 SERPINH1 RAP1A DIABLO POR TTLL12 VPS11 SEPTIN2 CCDC22 GNAT3 UGGT1 NPEPPS RAB24 PPP1CC PTGDS KTN1 MYO7B HNRNPH3 H3C15 HSPA1B HPGD TUBB3 SYNE2 MMP8 CUL2 MED23 DDX39B APOF GPX2 WIPI2 OIT3 KRT81 COL5A3 HNRNPCL2 LGALS4 DCTN2 HPR COL6A1 KDELR2 C8B HNRNPM SLC25A24 ECH1 PGK1 PNLIP CA1 CNOT12 CALM1 SBSN CAT C4A COL1A2 ACE2 MMS19 ITGAM H2AC25 L2HGDH EIF4A3 MRPL2 RPS3 MYH3 LASP1 SAMD9L NLN SCCPDH ASAH1 STING1 SF3B1 TBL1XR1 PSME2 TCP1 DPP3 EEF1G ME1 KRT75 AKR1A1 LUM OLFM1 GFUS MSL1 MYL12B TIMP1 NCAM1 PECAM1 CLCA1 DBH RDX SLC44A2 CALR COX4I1 PYGM MME RNPEP GOT1 FABP1 CALM2 DSG1 EIF4A1 PIGR AHSG RPLP1 KLKB1 ACACA PANK4 CTBS PON1 RAB6B GGT1 YWHAQ AKR1B1 GPX1 MBD2 COL12A1 EIF2AK2 METTL18 KARS1 CETP NUP93 EHBP1 SLC4A1 SULT1A3 PITRM1 PPP2CB PKM EIF4A2 HES7 HBG2 SERPINC1 SPR A1BG SYNPO2 GSTM4 GSDMD EFL1 ARFGEF1 MRPL13 APLP1 RUVBL1 COL18A1 NDUFAF3 CHTOP PCYT1A APOA4 EPS8L3 NUP133 VIM MYO1B PSMD4 IGL ABHD11 HNRNPCL1 GAPDH H2AC7 AP2M1 FGB CWC27 DES KRT222 ANK2 S100A4 GIMAP4 PA2G4 C1QA GFAP GABBR1 LAMB2 TUBA3E SMARCA5 HSPA8 PROZ TBK1 RGN OXCT1 CTNND2 GNL1 GET3 HDHD5 PRAF2 PRG4 CACNA2D1 CAPN5 RAB5C KRT73 VCL NOMO3 KRT72 MGAT2 ANXA2 GSTA1 RAD21 ACE UBE2L3 NOL9 SRSF1 NIBAN2 SHMT1 FLNC H6PD BMS1 LGALS3BP MSH6 VAT1 HNRNPL APOM C8A TBCE EMC1 TRIM28 CFHR2 SKAP2 ARF5 SEC61A1 TPP2 PTPRA YWHAZ ACTN1 TUBB4B LCN2 PSMG4 CFD EIF2AK3 LOC102723407 ALDH1A1 EVPL AGL TUBA3C ORM2 STXBP5 DDAH1 PCSK9 GINS3 PAICS APOC2 LPCAT4 DSC1 RAB1A HERC4 MARK4 ERAP1 AFM ACLY SEC31A PRSS1 DNAJC10 ZC3HAV1 KRT16 CAPZA2 PRKAB1 RETSAT NAGLU PSME3 KRT78 CFL1 ESD EIF4H ADH1B PAFAH1B3 TFAM ADA2 DPYSL2 ATP2A2 NUDT16 RMDN3 KRT6A SELENBP1 PDS5B TUBB1 APCS NCBP1 HPCAL1 DDAH2 LAP3 KRT5 AHNAK POGZ KLC4 CYB5R3 CLSTN1 ACAN FSCN1 SERPINB10 H2BC14 GSTM1 SYTL1 SERPINA1 DSG2 CSNK1A1 ADGRB3 PTER PSMA8 CST3 SUMF2 ACADVL GSR PDIA6 EZR SMARCC1 RAD23B GDI2 OXSR1 TGM1 UBA52 ALDH1A3 TYMP SEPHS2 NDUFS2 BCL2L15 PGD GNAL TUBA1C ALDH1A2 CDK5RAP3 EIF3J CDH13 ATP13A1 HSPA9 CBR3 HNRNPDL NAMPT TMEM205 HP SNX30 TP53I3 USP11 NME1 HSPA6 DNPH1 KRT86 ITIH3 PSME1 MX1 BLMH ADPRS SNRPD1 PTGFRN KGD4 LIPA COL6A3 TNPO1 GFPT1 CPQ QSOX1 AHR XRCC6 C2 GCA SDCBP MSLN ASL HSPA4 H2BC12 PSMB3 CAPN1 ZNF185 SPTA1 AARS1 SERPIND1 DST ABAT SERPINA2 TRIM3 SPTAN1 IARS2 RASA4 PSMB7 KCTD12 KRT20 NAGA PXN AP2A1 HBB COMP GPI NUCB1 HUWE1 FBN1 GCN1 MYO1C APOH DNAJB1 ACTG2 TSLIG3A KLC1 HNRNPC HNRNPAB ATP5PO METAP1 NSF CLPP PPP3CA C3 SPTB SERPINB3 LMNB1 LNPEP PCCB CNP ATAD3A POLR2A HNRNPCL3 HSP90AA1 GM2A TTR KNG1 TLN2 FGA DDX46 CSN1S1 COL4A2 PLIN3 PITPNB ITIH4 TNS1 IGBP1 DDX60 OMD DNAJB11 ALB NCLN MTREX SLC12A4 PYGB AK1 HDHD3 GLIPR2 ECPAS COL14A1 KHSRP TBCD NCAM2 NAP1L4 FABP5 PSMD12 SF3B2 NUP98 C1R AHCY ANTXR2 PDCD5 DNM1L HBZ ITGAV H2AC1 PXDN MARK1 PZP VAMP7 PFKP SACM1L VWA8 DYNC1H1 CS FERMT1 ANXA6 CD109 ATAT1 PABPC4 UBE2I PSMB1 RAB32 MYG1 ADIPOQ MCM2 AP2B1 HEXB HMOX1 SELENOP CD14 MRPL52 COPG1 RPL13 LNPK CFHR4 APOA2 ACTR1B KRT28 NXF1 THBS1 H2AJ HLA-DQB1 PCNA SCIN RO60 UAP1 PPP4C SEC24B ALDH9A1 SYK SAA1 ATP6AP1 CEL USP39 PPP2R1A KRT32 SSRP1 COMT GNAI2 NAP1L1 ANXA3 EPB41L1 CHD4 NFYC SMC3 LOC102724334 BCAR1 CSNK2A3 ARL6IP5 KRT3 DOCK2 VIPAS39 HNF4A NHERF1 SRP54 PLXNB2 CAPZA1 EHD2 CPM PPIA GK3 TBC1D13 CDC42BPA FXR1 CDC37 LCP1 ITLN1 WARS1 DDX5 IRGQ HADHA ARPC1B HLA-A HADH CNTN1 MYH4 HACD3 H2AC18 HLA-B ACTN3 SDC4 PDZK1IP1 FGG ACIN1 WASHC2A EIF4G2 C8orf82 LPA HSD17B4 LMO7 SF3B4 HSPA1A USP9X UGP2 LMNB2 FAM114A1 HEXA ORM1 COPB1 ACACB SGPL1 FMOD DSP CFP THBS4 CD44 IDH3G QNG1 RPL17 ENTPD1 POTEI AGT ADH1C BPGM C1QB CDC5L GNPDA2 CA2 C6 TPM3 RNH1 CAD KRT76 JCHAIN C5 HNRNPA2B1 ACSS1 ANXA4 FLNB GGH NCF1 INTS4 TSPAN15 HCK LOC102724197 ANXA1 ARSD CTSL TRAF2 SERPINB6 EEF1A2 ATP5F1A NT5E ALDOC HIBCH KIF13B KRT6B SFN GLS GIPC1 FDPS EMILIN1 PRDX4 PSMC2 SBF1 NOMO1 HNRNPK KRT79 AGO3 SERPING1 YAP1 TUBA1B CORO7 TMEM256 MRPS9 MYH1 RBCK1 CORO1A AOC3 EHD3 ABHD14B PKP2 MYOC CLUH CKB AGPAT5 RPL6 MYH9 ACSL5 TNC TUBA8 RAB34 COL15A1 RMC1 SPATS2L EML2 SLMAP LDHA STRN COL5A2 NARS1 MST1 ENO2 HDAC1 SHTN1 LLGL1 HYOU1 COPG2 CSPG4 LAMB1 MFN1 SMC1A RNASE3 NUP214 TGM3 KRT4 TUBB2B MTHFD1 MYH6 ATP6V0A1 RNF213 ICAM2 CEACAM1 HGFAC HNRNPUL2 MEAK7 HSPA5 WDFY1 ITGB4 RALGAPA2 GCLC CELA3A MPST FDX1 CMTR1 TPM4 ABCE1 DRG1 PYCARD ELAVL1 H2BC21 LEMD2 TXNDC5 AMACR ATP1A4 SP100 GAPVD1 PLBD2 AHCTF1 PRPF8 SEC22B APOA1 ETHE1 CPT2 COL3A1 ECM1 CDC42EP4 NNT RUVBL2 PRDX5 TUBA4B HNRNPU BUB1B MMP10 POSTN OGN ABHD16A ARID1A ARHGDIB ARF3 SLC12A2 ALDOA SERPINB12 GARS1 MAN2B1 GALNT2 TNS2 RAB11B AGR3 NUFIP2 HBG1 RAB10 C8G SYNE1 FLNA VSIG4 GNAT1 SIRPB1 WDR1 ISLR KPNB1 FCN3 F13A1 HRNR ASNS VCP VARS1 CDH16 LCAT AP2A2 TPM2 FUBP1 CANX ATP1A2 OPCML CALHM5 PAPSS2 ITIH1 RPL3 SELL COL6A6 CTNNA2 HSPH1 TUBB6 IGLON5 CPB1 GK SCARB2 ACTG1 H3-3A CAP1 RPSA FARSB DDX3Y MNDA ARHGAP25 BTD PSMA2 UBAP2L TF BCAP31 ARPC3 FN1 DTX3L SERPINF2 SLC3A2 EPPK1 UBE2N HSP90AB1 F5 ITGB2 ZYX MYLK LAMA4 COMMD9 PSMC3 SND1 MFGE8 H1-5 CDH1 HSPG2 RAB14 TUBB8B SPTBN1 KRT84 GPN1 CELA2A AKR1C4 TFG HSPA2 LIPF GSN CDH2 TFAP2E PPP2R1B H2BC3 RAB13 CTBP1 PARP14 CDSN AGO2 ICOSLG KRT7 TANGO2 ENO1 LIMCH1 RABGGTB A2M F10 HSPB1 SNRPB LUC7L3 PPP3CB C4BPA DBI PFDN5 CHMP4A SEC61A2 TST STAT3 PAM SOD3 DDX1 NEGR1 MED30 FCGBP CCDC6 PDIA4 PSMA1 ARF4 PLGLB2 CAMK2D CRYZ CAPNS1 APOD SSB PRKACB CTNNB1 SKIC2 SRC ALOX5 CLPTM1L CTSD HPX KANK2 ACSL3 HCLS1 ARHGEF6 LYN GOLGA5 NUCB2 GP1BA MYO18A CSN3 CMAS GSS LARS1 REG1A VDAC1 PTPN6 USO1 RPS4X GRK2 MAP2K2 VPS26B PLEK CPN2 H2BC4 SVIL SHBG EFEMP1 SARS1 HABP2 SLC35B2 PSAP FUBP3 ARMC8 AZU1 USP4 SERPINA6 STK39 LRG1 MTOR ACTA2 ELP1 MUC5B ADARB1 FAT2 MASP2 LYVE1 G3BP1 ITGA3 SERPINB1 CYRIB KRT74 H2BC5 PEBP1 SAMD9 MYDGF GPD2 CBX1 MYH2 VPS13C CAPG ADH5 HEBP1 PDLIM1 MYO5B PGM5 MASP1 IGF1 NUP107 NCKAP1 RAP1B ITGA6 PDHB TOP2B ITGA1 NOP58 NNMT ABCD3 FASN CTSC FTH1 ENOPH1 AP3D1 ANTXR1 PPP1CA ATAD3B APOC4 AKR7L USP7 AFDN CTNND1 DYNC1I2 CNN3 NPM1 PPM1A EIF5B EIF4G1 TUBA1A MAP2K7 CAPN2 IPO5 MCM7 LRBA ATXN10 PI16 GSDMA ADD2 GLO1 CD2AP CHL1 CSNK2A1 SAMHD1 RPS15 GNAS H1-0 YLPM1 BCKDK PTBP1 WDR11 ECHS1 MRPS15 CNOT10 FDXR CAPZB CYBA FH PARK7 ANXA10 PKP3 NUP205 F11 ETFA PARP1 SNRNP200 FCGR2A SORL1 PROS1 KIF5C MMP3 IGLL1 SNX27 DIP2B NPC2 PRPSAP1 ATP6V1B2 FAM120A NAPA PTPRC AP3B1 FERMT3 KRT2 RABGGTA FERMT2 EVI2B CASP14 OPA1 NME2 ZMPSTE24 CSE1L CALD1 EIF3M NID2 CCT5 PGRMC1 MGLL H2BC17 ITIH2 MIPEP S100A7 IGLL5 USP14 AP1B1 PGAM4 ENPP2 THOC6 CNDP1 CFHR1 CRABP2 H2BC26 WDR12 GAS6 CNOT3 UBA1 DPH5 H3-4 CPSF1 ALCAM EEF2 GIT1 HMGB3 FBP1 AMY2A NFS1 CFH UGDH HBD RPN1 CAMP ATP1A1 SRGN MYH8 TXNRD1 NSUN2 MYL12A ARHGAP4 TLN1 PSMD10 EEF1D YWHAG CRP EPHX1 H2AX DNM2 UBA7 PLEC ALDH1L1 ADD1 PPP1R9B DDX17 EIF3F CLIP1 GALE ENPEP FBLN1 QARS1 APOC1 H3C1 F12 GDI1 ANPEP MAP4 IGF2R MUC6 DDB1 KRT85 NIPSNAP3A SUN2 IFIT1 H2AC21 UQCRC1 SFPQ SRSF7 PLG COG2 SQOR ARF1 RBM12 PLTP INA MMP9 SEPTIN7 FBN2 WDR91 PDIA3 UBE2K GDA CCT3 IDH2 CFL2 UNC45A AKR7A3 NAGK ENO3 DDI2 APRT ELN SYNM RANGAP1 PCYT1B RTN4RL2 ALDH18A1 EPCAM POTEF CPN1 HBA1 GMPS MCCC2 TPM1 GSTO1 TTN ATP6V1A SART3 ANKHD1 XPO1 BICD2 TRIP12 LTA4H SAA4 PCBP1 KRT15 CPT1A PLS3 GPRC5C DTYMK PYGL PRDX6 HRG PON3 SLC25A3 BSG WASHC2C CARS1 NIBAN1 HSPA1L IGFBP3 PGRMC2 MCAM COLEC11 PLCH1 ABI3BP H2AC11 KRT25 SMARCA4 EIF3D PIP MAPK1 MYH7 NEO1 GLOD4 SULT1A2 STAT1 SUCLG2 ALDOB ABLIM1 HK1 SPP1 GATM HDGF ITPR3 TFAP2B H2AC4 PHF6 CDHR2 OLFM4 TPR LDHB AK2 FETUB SEMG2 GC SKIC8 LAMB3 H2AC12 ACSL4 RNF40 CDC73 CRISP3 CYFIP1 RPRD1B SCRN1 MMRN2 PROCR CLTC THUMPD1 ITGA2 GGCT BGN FUCA1 PPP5C EFTUD2 SORBS1 TOMM20 GOLGB1 CALML5 CBX3 EFNA1 NID1 EPS8 EIF5A MYO1A WDR3 SAA2 FKBP3 SRSF3 MRPL23 PHB2 RAC1 RNF20 SUGT1 H2AC20 APOB PEA15 MARK3 HNRNPA1 PREP ITLN2 AHNAK2 ATP5F1D ANXA5 MPP3 PEBP4 EIF3H DHX15 EHD4 GNAQ UBB HADHB F2 FAF2 COPS4 PRSS3 CTTN KIF5B SERPINA4 H2BC11 YES1 COL6A2 S100A9 ACTC1 RACK1 MIF ALDH7A1 ATXN2L TFAP2A COPA EIF3L SRRM2 PPIL4 SGTA GART TMEM126A POF1B SIN3A SYNCRIP CPA2 RRBP1 KRT36 MATR3 SCFD1 STARD10 PRDX2 ZFYVE19 DYNC1LI1 CCNK C4B PPBP H4C1 SNX1 HIBADH AKR1C1 TNS3 VWA1 ESYT1 SERPINA7 CTNNA1 TUBA3D TUBA4A MYL4 FCGR3A SERPINI1 PRKDC DOCK7 COL5A1 ATP5PD SNTB2 HNRNPF MAN1A1 PGAM1 HSPD1 IQGAP1 PIK3IP1 CCDC126 VWF ATIC LOC102724971 AMY2B IFI16 TUBB4A ICAM1 PLS1 PAPSS1 KRT33B PGM2 XPNPEP1 LAMP1 FLII TCP11L1 TMEM198 PRTN3 ARHGEF2 MANBA GPLD1 MEF2D ACOX3 STAT2 ELOC PFKM PHB1 PCK1 VASP POTEE TAGLN2 SERPINA11 ADH1A F9 DAG1 CHI3L1 DLG1 ATP5F1B PPP2R2A CNOT11 UBR4 ALDH2 HFE APOC3 MGST1 HLA-E CACNA2D2 PRKACA ANG FTL TMED10 KRT9 ACTN2 SIAE UFD1 MPO MRPL50 PROC DUOX2 APOL1 TGFBI BCKDHA PTPRJ JUP TRNT1 IARS1 SARM1 SPG11 GNAI3 CPA1 PTBP3 SYN1 AKAP17A HSPA12B PFN1 TPP1 RPS24 DIAPH1 EHD1 PPA2 KRT80 PIN1 SKIC3 NDUFA10 ACTR3 RAVER1 EPRS1 BLVRB NDUFB4 PLAA HCFC1 KRT6C SOD2 DGKA ABR RELA FCGR3B CLU SERPINA10 PSMB4 CLTCL1 CALB1 RANBP2 POLR2B AKR7A2 MAP1B KRT14 MAT2A COPB2 PRKAR2B LAMC1 DLD MAN2A1 H2BC18 CUL4B PNKP SNX2 XPNPEP2 PEPD COG3 AKR1C3 GANAB TNXB KRT1 P3H3 AMPD3 TRAP1 MBL2 MAP1A HNRNPH1 ACTA1 STT3A DKK3 ARL2 RAB11A OAS3 CFB DECR1 C7 HSDL1 NUCLEOLIN MYH11 IDH1 KIF5A CD163 FCN2 MMP14 NLRX1 CHIT1 HMGCS2 DDX18 CALM3 DCPS PTPN12 KRT19 H2BC13 RAB2A BCAM LMNA APEH PCYOX1 BHMT PLXDC2 ME2 IGFALS KRT77 PTPRS GSPT2 KRT31 PPIB
Column: mmc2.xlsx-Table_S1E-Gene_symbol
Caption: 1A. The demographic and clinical data of all the study participants are summarized in **Table S1**  Table S1. Clinicopathological information and proteome data matrix of UTUC cohort, related to Figure 1A. Inclusion and exclusion criteria. B. Clinical characteristics of the UTUC discovery cohort and healthy cohort. C. Clinical characteristics of the UTUC validation cohort. D. Correlation of quality control (QC) plasma samples. E. Raw expression data of identified plasma protein in the UTUC discovery and healthy control samples (identification frequency >30%)

Genes (807): EIF2B3 CHAMP1 CEPT1 GK3 SNRPA1 ANXA5 CFP CCNK MYH7 ABCB11 SCGN PSMB7 TIPE2 SAMHD1 ARHGEF1 WDR3 C2 FKBP3 LBP HPR POF1B CD200 RPLP1 TMSB4X PIK3IP1 PCSK9 ASS1 SLC25A4 PRR5 ADH1C DBR1 HEATR1 CALML4 LEMD3 GMPPA HPX PAK6 PSMB3 PLCG2 PSMB8 COQ8A PLS1 MCFD2 GRB10 NIN MSH2 SEC24A RPIA FBXO4 YTHDC2 LDHA HBZ BMP2K KRTDAP C4BPA SECTM1 GSTA2 TAF15 CAPZB DDX47 DNASE2 USP28 HPRT1 CSN1S1 CHI3L1 MYO1B PDHB RPS25 ARMH3 C9 PRPS2 TSLIG3C PAICS CEP120 GZMM ATG9A PNP DTX3L HRNR ANKFY1 DHPS BLM ITGB4 MCTS1 EIF4H CDY1 AVIL TTC39B TRIM38 ACACB KYAT3 COL5A3 RUSF1 CHMP3 MACF1 SUPT16H UBA6 TSPAN33 PLP2 DARS2 CFTR CNTN4 TRIP11 SNX30 DNAJA2 ITGB1 GFER TBCB ISG20 HSDL1 MYO5A NEU1 DDX18 CYP51A1 KRT222 CPM MAP1S HERC1 WDR5 EHBP1 RAB3IP SLFN5 FLOT2 PYCARD FLNA SLC25A3 GTF3C2 ARL3 ABHD10 GHRL RPRD1B ATP13A1 HMGCLL1 PSMC3 LTBP2 CNTFR RPL24 SERPINA11 C1QC PREPL ATP2A3 RAC2 SAP30BP RPS15A YWHAZ ORM2 MPO SNX4 CPT1A TDRD3 CHCHD4 OGFOD3 POFUT2 SMNDC1 FERMT2 ITGB2 PRDX1 AMBP CD81 USP33 PTPRC ISLR CYLD STAT3 SETD7 FKBP4 ALDH1A3 DNMT3A HP P3H3 CD163L1 TYMP ITIH1 HSPA14 CAND2 HNF1B CSF1R PIP GATD1 FCN3 SORBS1 EEF1D GAS6 CNP XRCC6 THOC5 STX17 CSTF1 AMPD3 DRG1 PPIL3 PRB3 GDPD1 MYL6 KRT76 NES ADAM9 IFITM3 CLNS1A ADAM15 TRAPPC3 RRAS SLC44A2 SERPINC1 ADH1B RPS23 B4GAT1 SNX27 POLA1 EIF3F SLAMF1 SERPINI1 STXBP2 CHP1 HBG1 LAMTOR3 C1QB PZP COTL1 KRT84 RPLP0 SNAP91 TMPO EARS2 CA2 WNT8B QSOX2 CORO2B NME2 PF4V1 SEMG1 F9 ANP32A EPX BHMT YES1 TXNIP CDH1 APOA5 PYM1 ENOPH1 SOD1 SH3D19 NUP98 EXOC7 BLTP3B TACC3 EIF4B CASP1 ATP6V0D1 RPS13 ELOVL7 LRCH2 SERPINA2 MPHOSPH8 FGB MKI67 TCN1 PCBP3 WNK1 ACTG1 MARCO COX5B PFDN5 HDAC7 ATG5 QARS1 PANK2 UGT2A3 TRIM21 PDE10A GLYR1 RMC1 PSMG4 ACIN1 AAAS SNAP47 PMEL LYZ ALPG MAP2K3 RTKN NDUFA11 CGNL1 CASP2 DHCR24 RAB11B LCAT PDGFB ACSL5 ARL6 KLK7 TARDBP TMX3 CRAT ARIH1 CAMP CRYBG1 METAP1 PCDHGC3 CLIC1 TMX1 YIF1B TBC1D4 PRNP UBE4A ERCC5 SART3 APOA2 NAV1 CDC40 BCHE POP1 TFEB SULT1A2 AHCYL2 H2AC20 VAMP7 MTSS1 TALDO1 EMC2 TREM2 PCDHGA1 DNAJB1 PCBD1 CAMK2D ATL1 PSMA6 KSR1 ATP2B1 GTPBP3 DHTKD1 NUCLEOLIN SNRPB MYH9 HBG2 TRAF2 AMPD2 MT-CO3 NOL9 XRN2 CDYL MST1 ARMC6 CLCA1 SAMM50 FES PROZ EIF4G1 PDXK PCDHGA6 TRIM32 RBFOX1 HBE1 PDE4DIP SDHC DOCK1 POLD2 CYP4F2 SET PMPCB KLK13 CDKAL1 IRAG2 BORCS6 GK CBX7 PFKM LRCH1 CPNE9 XPO4 GGH GP6 UBR5 CPTP PSMC5 MCAM RPS19 GLE1 TAF9B CDC42EP5 CCT4 NBN KRT7 C1R YKT6 CSNK2B CADM1 DPYSL2 CHCHD3 HCK SMPD4 PDE12 ATP6AP1 SPTB ACOX1 ABLIM3 CDC50B RIDA PCDHGA2 IFITM2 FETUB CHID1 EEFSEC H2AC18 NSF GATAD2A SNAPIN SERPINB1 PRPF6 SPN AK2 TNIK MAP4K1 SPECC1L MYL4 CST1 ORMDL1 PCDHGA3 MRPS27 RGN LBR FAT2 PHF2 NDUFB4 ARSH LCN1 SAA4 VTN CDC26 DNAJC7 EIF3J UBP1 IL6ST FIP1L1 GLA UGT8 SMAD2 ANTXR2 DMXL2 ASAP2 RGS10 MBD2 PKP1 DCDC2 RPL4 FAM114A1 HOMER1 SPAG9 RUFY1 EIF4A2 EMILIN1 MRPS25 PRKCD BPHL HBD FN3KRP MPI TGM3 TAGLN3 PRRC2C ADH1A CFHR1 HSPA12A TANGO2 CPSF3 KRT20 CEL EVPL DUSP22 MIER1 EPB41L5 ANKRD17 NDUFAF3 SNRPN COL6A6 ATP1B1 AGO1 HECTD4 FLNC SLC43A2 PRDX6 PDLIM2 PPP5C OPLAH UGP2 EPS8L2 KRT77 SAA2 AKR1A1 BPNT1 MRPL28 ARPC1B PHF10 OAS1 NNMT CHD3 MPP3 SUSD5 ALDH1L1 COL6A2 CSPG4 RNASEH2A MDC1 CLEC11A ATP2A1 STAP2 LETMD1 MANBA CELA3A DGAT1 PCDHGA4 SMC3 ENDOG CD163 LRP1 LYPLA2 PRMT8 ACSBG1 KRT10 STIP1 PRDX3 MRPL24 TNFRSF6B RBPMS2 VPS4A DHX29 ACTR1B KRT12 RPL7 SPPL2A TRAF1 GLCCI1 EIF4A1 HK1 TGS1 ANKHD1 RPS15 CDH11 SGCE TCP11L1 AP2A1 ISL2 DDX46 AK1 RALGAPA2 USP4 GOLGA5 CCS DCTN2 ISL1 SAA1 MRPL11 CASP8 GCA HEBP1 HADH SERPINA5 ESD MVK HSPB6 PCYT1A LEMD2 MISP CAP2 FUS LYPLAL1 RCN1 S100A1 TP53BP1 ALDH1A2 IGF2R RAB6A ACR IDH2 PPM1H CHD5 VARS1 HAUS1 PCDHGA10 MSL1 CTRL SNW1 SEC13 DPH1 MEF2D NDUFA9 EXOSC5 HLA-DQB1 GBE1 BTD MBD3 PRPF40B CEACAM5 AP2A2 GSN MRPS28 ABCC2 GIMAP8 CPN1 THRAP3 KRT3 ENTPD8 XRN1 PAM SLC2A6 SIRPB1 HSPE1 PDE6D MIX23 PRPF31 NDC1 ADAMTS1 GGTLC3 MORC2 SLC8A1 PON1 USP15 GNE RPS6 SIPA1 MRPL55 AHSG PBX1 SKIC3 EPHX2 ADARB1 VWA2 KRT9 AMY2A RTF2 ECM2 TFDP1 RBFOX2 HPD TOR4A RAB11A MCM7 FAH FHOD1 LTBP4 ATP6V0A4 CDK16 HIBADH CHD4 COL6A5 ATXN2L NFKBIB PPP3R1 SNIP1 PI16 MYH6 GNAQ CLPP PXN PGLYRP2 P4HB CTDSP1 MASP2 CYP4F11 AXL RAE1 RAC1 FYN AKAP13 BCL2L13 RPL3 VPS11 CPSF6 PCID2 RPS9 PF4 ADAM10 ACAP1 DPP9 ME1 RTN3 MUC6 NELFA PHC2 LCP1 CSTF3 PTPRG F13A1 RBM12 GRAP2 PECAM1 SLC25A13 GSTM3 SHTN1 DOCK4 LOC102724197 CDY2A APOF LRG1 GSTA1 MGAT1 TMEM62 PPP2R1A ARHGEF6 COX15 CRP LTF IDE KRT80 FN1 HBB FDX1 PROS1 EIF4G3 MIEN1 CILP HSPG2 RPL21 THOC6 HNRNPH3 GGT1 WARS1 TMPRSS12 AFTPH ITSN1 CELA2A ACADS PALM3 DEPDC5 S100A8 CCDC6 KARS1 LASP1 LRATD2 SNRNP200 PHPT1 ERP44 NXF1 PCBP1 SAE1 COLEC10 COMMD8 SYPL1 SCARB2 KANK1 ARHGEF40 MSRA GPSM3 TBC1D13 ARHGDIB ACTB NKTR TMEM256 ACE2 SLC35B2 HNRNPK MTHFD1 LPXN SLC39A6 SEPTIN7 CAMK1 CMAS RPRD1A S100A9 CLTA IFIT1 PCYT1B GALNT4 ATP5F1B HYI TMEM198 APOL1 LENG9 SETSIP PAXBP1 CPS1 WIPF2 MATR3 LMAN2L PRRT3 FAF2 MSLN TFDP2 BCAR1 ASL CFB GGTLC2 CEP170 UNC13A ALB SPART PPP2R2A INPPL1 CLMN USP25 SERPINB6 DKK3 VCL ATG4B ARG1 BMS1 ARFIP1 PCDHGA5 SMC2 IPO9 ARHGDIA LNPEP OTUD7B MECP2 GIT2 STK38
Column: mmc6.xlsx-Table_S5A-Gene_symbol
Caption: proteins exhibited a significantly positive and significantly negative correlation with PFS (Figure 7A and **Table S5**)  Table S5. The progression clock of patients with UTUC identified by machine learning, related to Figure 7A. Proteins correlated with PFS. B. Hazard ratio of selected proteins. C. The correlation coefficients of ten proteins. D. List of targeted peptides unique to the proteins of model

Paper: PMC10518597 (part 1 of 2)
